Paper: PMC7889737 (part 3 of 4)
Source: Rummagene, which extracts columns of genes from supplementary tables. Genes are given as human symbols even where the study used another organism, and not in the table's order.

Column: NIHMS1656217-supplement-1656217_Supp_Tab1.xlsx-PRAD-Prostate_adenocarcinoma_PRAD_TCGA_tumor_samples
Caption: overexpress genes important for cellular proliferation, mitotic spindle formation, and DNA repair (Fig. 1e, **Supplementary Table 1**)
Genes (2457): AATF, ABAT, ABCA5, ABCA8, ABCC8, ABCG2, ABHD12, ABHD4, ABI2, ABO, ABRAXAS1, ABTB3, ACACB, ACAD8, ACAD9, ACADL, ACADS, ACADSB, ACAP3, ACD, ACE2, ACER1, ACER2, ACOT7, ACOX1, ACOX2, ACOXL, ACP1, ACP2, ACP3, ACP7, ACSS3, ACTL6A, ACVR1B, ACYP2, ADAD2, ADAM12, ADAMTS16, ADAMTS9, ADAMTSL1, ADAP2, ADCK5, ADGRL1, ADGRL2, ADHFE1, ADISSP, ADM, ADORA2A, ADPGK, ADRA1D, ADRA2C, ADRM1, AFF2, AFF3, AFG2B, AFP, AGA, AGBL2, AGL, AGR3, AHCYL2, AIDA, AIFM1, AIFM2, AIMP1, AIMP2, AK2, AK3, AKAP19, AKAP3, AKAP7, AKIRIN2, AKR1C4, AKR1D1, ALDH1A2, ALDH1A3, ALDH2, ALDH3A1, ALDH3A2, ALDH5A1, ALDH6A1, ALDH9A1, ALDOA, ALPG, AMH, AMIGO1, AMMECR1, AMT, ANAPC11, ANGEL2, ANGPT1, ANGPTL1, ANKLE1, ANKRD13A, ANKRD13B, ANKRD13D, ANKRD30B, ANKRD33, ANLN, ANO10, ANO3, ANO4, ANO5, ANO7, ANP32B, ANPEP, AOX1, AP1AR, AP3B2, AP3S1, APCDD1, APEX2, APH1A, APH1B, APLN, APOBEC3B, APOBEC3C, APOC1, APOC2, APOE, APOF, APOM, APOO, APP, APPBP2, AQP5, ARC, ARF5, ARFGEF2, ARG2, ARHGAP11A, ARHGAP11B, ARHGAP20, ARHGAP33, ARHGAP45, ARHGAP6, ARHGDIG, ARHGEF37, ARHGEF7, ARHGEF9, ARID3A, ARID5B, ARK2C, ARL2BP, ARL6IP1, ARL6IP5, ARL8A, ARMC10, ARMCX1, ARMCX2, ARMCX5, ARPC1A, ARPC1B, ARPC3, ARPC5, ARPC5L, ARRDC4, ASF1B, ASNS, ASPA, ASPM, ASPRV1, ASTN2, ATAD5, ATCAY, ATG12, ATMIN, ATOH8, ATP1A2, ATP2C1, ATP5MC1, ATP5MG, ATP5MJ, ATP5MK, ATP5PD, ATP6V0B, ATP6V1C2, ATP6V1E1, ATP8B1, ATP8B2, ATPAF1, ATRNL1, ATXN7L1, ATXN7L3, AUH, AURKA, AURKB, AVIL, AVPR1B, AXIN2, AZGP1, AZI2, B3GALNT2, B3GALT2, B3GAT1, B4GALT2, B4GALT4, BACC1, BANF1, BANP, BARHL1, BATF, BAX, BBC3, BCAM, BCAS1, BCAS3, BCAS4, BCAT2, BCKDHA, BCL2L12, BEND4, BHLHA15, BIRC5, BIRC7, BKGD, BLM, BMP6, BMPR1B, BNC1, BNIPL, BOC, BOD1, BOLA2, BOLA3, BORCS7, BRCA1, BRCA2, BRD7, BRDT, BRIX1, BSPRY, BTBD10, BTBD8, BTF3L4, BTG1, BTNL8, BUB1, BUB1B, C11orf24, C12orf60, C18orf21, C18orf54, C19orf73, C1QL1, C1QTNF3, C1QTNF6, C1orf115, C1orf116, C1orf162, C1orf174, C1orf216, C1orf35, C1orf52, C1orf53, C2, C20orf141, C21orf58, C2CD4D, C3orf70, C4orf46, C5AR1, C5orf34, C6orf136, C6orf52, C7, C8orf34, C9orf152, CA1, CA11, CA14, CA8, CABLES1, CABLES2, CACHD1, CACNA1B, CACNA1G, CACNA1H, CACNA2D1, CACNB3, CACNG1, CACNG4, CACYBP, CALCOCO1, CAMK1, CANT1, CAP2, CAPN6, CAPZA1, CARD18, CARD19, CARM1, CARMIL2, CARS1, CASP3, CASP6, CASP8, CAT, CATSPERB, CAV2, CAVIN2, CBFA2T3, CBFB, CBLL1, CBR1, CBX1, CBX2, CBX3, CBX5, CBX6, CBX7, CBX8, CC2D1B, CCBE1, CCDC116, CCDC136, CCDC150, CCDC158, CCDC160, CCDC18, CCDC28B, CCDC43, CCDC51, CCDC59, CCDC60, CCDC68, CCDC8, CCDC85A, CCK, CCL14, CCL18, CCL7, CCNA2, CCNB1, CCNB2, CCND1, CCNDBP1, CCNE1, CCNE2, CCNF, CCNG1, CCNO, CCNQ, CCPG1, CD300LF, CD302, CD38, CD46, CD68, CD70, CD72, CD80, CD86, CD99L2, CDC123, CDC20, CDC25B, CDC25C, CDC42EP4, CDC42EP5, CDC45, CDC50B, CDC6, CDC7, CDCA2, CDCA3, CDCA4, CDCA5, CDCA8, CDH18, CDH22, CDH26, CDHR2, CDK1, CDK16, CDK2, CDK2AP1, CDK4, CDK5, CDK5RAP1, CDKL5, CDKN2A, CDKN2C, CDKN2D, CDKN3, CDO1, CDR2, CDT1, CDYL2, CEBPG, CECR2, CELSR1, CELSR3, CEMIP2, CENPA, CENPE, CENPF, CENPH, CENPI, CENPK, CENPL, CENPM, CENPN, CENPP, CENPW, CEP290, CEP43, CEP55, CERT1, CES2, CETN3, CFAP36, CFC1B, CFL1, CGNL1, CHAF1A, CHAF1B, CHCHD3, CHEK1, CHEK2, CHGA, CHIC2, CHMP1A, CHP2, CHRDL1, CHRM1, CHRNA2, CHTF18, CIAPIN1, CIP2A, CIT, CKAP2L, CKB, CKLF, CKMT2, CKS1B, CKS2, CLASP2, CLCA2, CLCA4, CLDN23, CLDN8, CLEC2L, CLEC5A, CLIC6, CLIP4, CLK2, CLN6, CLNS1A, CLSPN, CLVS2, CLXN, CMC1, CMTM5, CMTM7, CNGA3, CNIH2, CNIH3, CNIH4, CNOT12, CNTFR, CNTNAP2, CNTNAP3, COBL, COG4, COG5, COG7, COL10A1, COL11A1, COL11A2, COL17A1, COL1A1, COL23A1, COL24A1, COL4A6, COL9A3, COMMD3, COMMD4, COMMD5, COMMD7, COMMD9, COMTD1, COP1, COPS5, COPS7B, CORO2A, CORO7, COX17, COX5A, COX6A1, COX6C, COX7B, COX7B2, COXFA4, COXFA4L3, CPA1, CPA6, CPAMD8, CPE, CPN1, CPNE6, CPNE7, CPPED1, CPSF3, CR1L, CRELD1, CRIP1, CRIP2, CRIP3, CRLF3, CRNKL1, CRTAC1, CRTC1, CRY2, CRYBB1, CRYL1, CRYM, CSAG1, CSE1L, CSNK1E, CSNK1G2, CSPG5, CSTF1, CSTF2, CSTF2T, CSTF3, CTBS, CTHRC1, CTNNBL1, CTSZ, CTU2, CUX2, CWC15, CWC25, CWC27, CWF19L1, CWH43, CXCR2, CYBRD1, CYCS, CYP17A1, CYP20A1, CYP26A1, CYP27A1, CYP2U1, CYP39A1, CYP3A5, CYP3A7, CYP4F12, CYP7B1, CYRIB, CYSRT1, CYTH3, CYTL1, DAB1, DAP3, DAZAP1, DBN1, DBNDD1, DBT, DCAF13, DCAF4, DCAF4L1, DCAF8, DCBLD2, DCLRE1B, DDIAS, DDIT3, DDX10, DDX24, DDX49, DDX53, DDX55, DEFB126, DEFB132, DELE1, DEPDC1, DEPDC1B, DGAT2, DGKG, DGKZ, DHDH, DHFR, DHODH, DHRS1, DHRS2, DHX34, DIAPH1, DIAPH3, DIO1, DIS3L2, DIXDC1, DLG3, DLGAP1, DLGAP2, DLGAP5, DLK2, DLX3, DMBT1, DMBX1, DMGDH, DMP1, DMRTA1, DMRTC2, DMXL1, DNA2, DNAAF9, DNAH17, DNAH5, DNAH7, DNAJC3, DNAJC5B, DNAJC7, DNAJC8, DNAJC9, DNAL4, DNHD1, DNMT1, DNMT3A, DNMT3B, DNMT3L, DOCK1, DOCK3, DOK3, DONSON, DPCD, DPP4, DPP9, DPT, DPYS, DRAP1, DRD1, DSC3, DSCAML1, DSN1, DTD1, DTL, DTYMK, DUOX1, DUOX2, DUSP19, DVL2, DYNC2H1, DYNC2I2, DYNLT2B, E2F1, E2F2, E2F3, E2F4, E2F7, E2F8, ECE2, ECT2, EDA2R, EDN3, EEF2, EEF2K, EEIG1, EFCAB10, EFNA2, EFNA3, EFNB1, EFS, EFTUD2, EI24, EIF1AD, EIF4A2, EIF4B, EIF4E2, ELAPOR1, ELAVL1, ELK1, ELMO2, ELOC, ELOVL1, ELOVL6, EMD, EME1, EMILIN3, EML5, EMP2, ENHO, ENO1, ENOSF1, ENSA, ENTPD5, ENTPD8, ENTR1, ENTREP1, EPB41L4A, EPCAM, EPHA5, EPHB6, EPHX2, EPS8L1, ERBB3, ERC1, ERCC5, ERCC6L, ERH, ERI1, ERLEC1, ERLIN2, ERMAP, ERN2, ERP27, ESCO2, ESPL1, ETS2, ETV3, ETV3L, EVC, EVX2, EXO1, EXOC4, EXOSC3, EXOSC8, EXOSC9, EYA4, EZH2, F10, F13B, F3, F8, FAAH2, FADS3, FAIM2, FAM107A, FAM111B, FAM120AOS, FAM124A, FAM135A, FAM135B, FAM13C, FAM151B, FAM153A, FAM156A, FAM171A2, FAM181B, FAM241A, FAM241B, FAM43A, FAM50A, FAM53A, FAM89B, FAM9B, FANCA, FANCB, FANCC, FANCD2, FANCF, FANCG, FANCI, FAP, FARSB, FASTKD1, FAT2, FAT3, FBLN1, FBXL16, FBXL6, FBXO17, FBXO21, FBXO25, FBXO33, FBXO43, FBXO45, FBXO5, FBXO6, FCER1G, FCGR1A, FCGR2A, FCGR3A, FCN2, FEN1, FERRY3, FEV, FFAR2, FGD4, FGF10, FGF13, FGF18, FGFBP1, FGFR2, FH, FIRRM, FKBP11, FKBP1B, FLAD1, FLNC, FLRT2, FLRT3, FLVCR1, FMNL1, FMO4, FMOD, FNDC3A, FOLH1, FOLR1, FOXA3, FOXE1, FOXE3, FOXH1, FOXI1, FOXM1, FOXN4, FOXO1, FOXS1, FPR3, FREM2, FRMD6, FRS3, FTH1, FTL, FTSJ1, FUS, FYCO1, FZD1, FZD4, FZD9, G3BP2, G6PD, GABARAPL1, GABRG3, GABRQ, GALC, GALE, GALNT17, GALNT4, GALNT5, GAPDH, GAR1, GARIN1B, GAS1, GAS2L3, GATAD2A, GBF1, GBX2, GCC2, GCK, GCKR, GCM1, GCNT2, GDF15, GDF9, GDI1, GEMIN4, GEMIN6, GEMIN7, GEN1, GFOD1, GFRA1, GGA2, GGCT, GHR, GINS1, GINS2, GINS3, GINS4, GIPC2, GIT1, GJB1, GJB3, GJC3, GK, GLA, GLB1L2, GLB1L3, GLOD4, GLP1R, GLRX3, GLRX5, GLS2, GLTPD2, GLUD2, GLYATL3, GLYR1, GMPR, GNAL, GNAS, GNE, GNG5, GNG7, GNL2, GNRHR, GOLGA7B, GOLGB1, GOLM1, GOLM2, GPATCH2, GPBP1, GPC2, GPD1L, GPN1, GPNMB, GPR135, GPR137C, GPR143, GPR149, GPR19, GPR27, GPR35, GPR83, GPRASP1, GPRASP2, GPRC5C, GPRIN1, GPT2, GPX3, GRB14, GRB7, GREB1, GRIA3, GRIN2A, GRPEL1, GSDMB, GSPT2, GSTM2, GSTM4, GSTM5, GTF2A2, GTF2E2, GTF2F2, GTF2H4, GTF3A, GTF3C1, GTPBP1, GTPBP3, GTSE1, GUK1, H1-3, H1-5, H2AC16, H2AC17, H2AC20, H2AX, H2AZ1, H2BC9, H3C12, H3C2, H3C3, H4C9, HACD1, HAND1, HASPIN, HAUS2, HAUS8, HAVCR2, HDIP1, HEBP1, HECW1, HELLS, HELQ, HERC1, HES5, HES6, HFE, HGD, HHAT, HIF1AN, HIF3A, HIKESHI, HIPK4, HJURP, HK1, HK3, HLA-C, HLF, HMGB1, HMGB2, HMGB3, HMGCS2, HMGN1, HMGN2, HMMR, HMOX1, HMOX2, HNRNPA2B1, HNRNPAB, HNRNPD, HNRNPL, HOMER3, HOXA9, HOXB5, HOXC13, HOXD11, HPF1, HPRT1, HPX, HRAS, HROB, HSD17B10, HSF2BP, HSPA14, HSPA4L, HSPB8, HSPB9, HSPE1, HTR1F, HTR2B, HTRA2, HTRA4, IAH1, IAPP, IBSP, IER5L, IFI30, IFITM5, IFNAR1, IFNB1, IFNGR2, IFT20, IFT25, IGF1, IGF1R, IGF2BP1, IGF2BP3, IGFL2, IGSF1, IGSF22, IL12RB2, IL13RA1, IL17RA, IL1R1, IL33, IL6R, ILKAP, ING2, INSR, INSRR, INSYN2B, IP6K3, IQCC, IQGAP2, IQGAP3, IQSEC1, IRAK3, IRF5, IRS1, IRS2, IRX4, ISX, ISY1, ITFG1, ITFG2, ITGA3, ITGAX, ITGB1BP1, ITGB3BP, ITGB4, ITIH5, ITM2C, ITPR2, ITPRID1, IVD, JAKMIP3, JAM3, JCAD, JHY, JMJD4, JPH4, JPT1, KANK1, KANK4, KARS1, KAT2B, KBTBD11, KCMF1, KCNAB1, KCNB1, KCND3, KCNH6, KCNJ11, KCNJ12, KCNK13, KCNK6, KCNN3, KCNQ1, KCNQ5, KCNS1, KCTD11, KCTD13, KCTD14, KCTD5, KDM2B, KEL, KHDRBS2, KIAA0232, KIAA0408, KIAA1210, KIF11, KIF13A, KIF14, KIF15, KIF18A, KIF18B, KIF1A, KIF20A, KIF23, KIF24, KIF2C, KIF4A, KIF4B, KIF5C, KIFC1, KL, KLF15, KLF3, KLF8, KLHL29, KLK2, KLK3, KLK4, KLRC2, KMO, KMT5A, KNL1, KNTC1, KPNA2, KRT13, KRT15, KRT4, KRT5, KRTAP5-1, KSR2, KY, KYNU, LAGE3, LAIR1, LAMA5, LAMB2, LAMB3, LANCL2, LAS1L, LBX2, LCE3D, LDB3, LDHA, LDLRAD3, LEAP2, LEMD2, LEPR, LETMD1, LFNG, LGI3, LGR6, LHPP, LIFR, LIG1, LILRA6, LILRB4, LIMD2, LIMK1, LIMK2, LIN9, LIPE, LIPF, LIPH, LLGL2, LLPH, LMAN1L, LMNB1, LMNB2, LMO7, LONRF3, LOX, LPAR1, LPAR3, LPP, LRAT, LRCH2, LRIG1, LRP1B, LRP4, LRRC20, LRRC42, LRRC45, LRRC57, LRRC8A, LRTM2, LSAMP, LSG1, LSM1, LSM12, LSM14A, LSM14B, LSM2, LSM3, LSM4, LSM5, LSM7, LSP1, LTBP4, LTO1, LUZP2, LY6G6D, LY86, LY96, LYAR, LYPD3, M6PR, MACROD2, MACROH2A1, MAD2L1, MAD2L2, MADD, MAGEA12, MAGEA2, MAGEA3, MAGEA6, MAGEA8, MAGEC2, MAGEE1, MAGI2, MAGOH, MAGOHB, MAK, MAK16, MAMDC2, MAML2, MAN2B2, MAOA, MAP3K10, MAP4K4, MAPK11, MAPK12, MAPK8IP2, MAPKAP1, MAPKAPK2, MAPKAPK3, MARCHF9, MARCKS, MARF1, MARK3, MAS1, MASTL, MATK, MBD2, MC1R, MCC, MCEE, MCF2, MCFD2, MCHR2, MCM10, MCM2, MCM3, MCM3AP, MCM4, MCM5, MCM6, MCM7, MCTP2, MCTS1, MDK, MDM2, MED21, MED27, MED4, MED8, MEF2D, MEIS2, MELK, MEMO1, MEN1, MESD, METRN, METTL1, METTL5, METTL6, MEX3A, MEX3D, MFF, MFSD2B, MGAT4B, MICOS13, MIF4GD, MIGA1, MINDY1, MITD1, MIX23, MKI67, MKLN1, MMAA, MMD, MMP11, MMP26, MMP28, MMP3, MNAT1, MND1, MOAP1, MOBP, MORC2, MOSPD1, MPL, MPP2, MPPED2, MPV17L, MRPL11, MRPL15, MRPL22, MRPL37, MRPL47, MRPL48, MRPL58, MRPS16, MRPS7, MRRF, MS4A15, MSL1, MSL3, MSMB, MSR1, MT1E, MT1F, MT1G, MT1M, MTCH2, MTERF3, MTERF4, MTF2, MTMR9, MTNR1B, MTRR, MUC1, MUC2, MUC4, MUCL1, MUL1, MXD3, MYBL2, MYBPC1, MYCBP2, MYH11, MYH14, MYLK, MYLK4, MYO1B, MYO1H, MYOCD, N4BP1, NAA11, NAA20, NAA30, NAA38, NAAA, NAE1, NAGK, NAGPA, NANOS3, NANS, NAP1L4, NAP1L5, NAPG, NASP, NATD1, NBR1, NCAPD2, NCAPD3, NCAPG, NCAPG2, NCAPH, NCOA4, NCSTN, NDC80, NDP, NDUFAB1, NDUFB3, NDUFB4, NDUFB6, NDUFC2, NECAB3, NECAP1, NEDD4L, NEDD9, NEFH, NEIL2, NEIL3, NEK2, NEK9, NELL1, NEO1, NETO1, NEUROD4, NEXMIF, NFE2L1, NFIB, NFKBIB, NGF, NGFR, NHS, NHSL1, NIBAN1, NICOL1, NIP7, NISCH, NKAIN4, NKAP, NKIRAS2, NLGN3, NLK, NLRP14, NME1, NMU, NMUR1, NOD1, NOL10, NOL11, NOP16, NOP58, NOPCHAP1, NOS1, NOX4, NPL, NPLOC4, NPTXR, NPY, NR2C2AP, NR3C1, NRG1, NRG2, NRM, NSD2, NSUN2, NT5C1A, NTF4, NTM, NTN1, NTRK3, NUCB1, NUDT1, NUDT12, NUDT5, NUF2, NUP107, NUP37, NUP42, NUP62, NUP62CL, NUP85, NUSAP1, NUTF2, NWD1, NXT1, NYNRIN, OAT, OAZ1, OCLN, OGDH, OGN, OIP5, OLFM3, OLFM4, OLFML2B, OLR1, OPHN1, OR10Q1, OR1J1, OR1J4, OR51E2, OR52E2, OR6K3, ORM1, ORM2, ORMDL2, OS9, OSBPL2, OSGEPL1, OSM, OTOA, OTOR, OVOL1, P2RY2, P3H1, PA2G4, PABIR2, PABPC1L2B, PABPC3, PABPC5, PACC1, PACSIN1, PACSIN3, PAFAH1B3, PAFAH2, PAGE4, PAH, PAK3, PAK5, PALMD, PALS1, PANX2, PARM1, PARP11, PARP2, PARVB, PAX9, PBK, PCARE, PCBP4, PCCA, PCDHA1, PCDHB1, PCDHGA10, PCGF1, PCGF6, PCK2, PCLAF, PCMTD1, PCNA, PCYOX1, PCYT1B, PDAP1, PDCD5, PDCD6, PDCL3, PDE11A, PDE2A, PDE4B, PDE6A, PDE6B, PDE6D, PDE6G, PDE8B, PDF, PDGFB, PDGFRL, PDHA1, PDIA2, PDIA5, PDIK1L, PDK2, PDK3, PDK4, PDSS1, PDXP, PDZK1IP1, PDZRN4, PEBP4, PEG3, PFDN2, PFDN4, PFDN6, PFN1, PGAP1, PGK2, PGM5, PGP, PGPEP1, PGR, PGRMC2, PHC2, PHETA1, PHF12, PHF21B, PHF5A, PHF6, PHTF1, PHTF2, PHYH, PHYHD1, PIAS3, PICK1, PIERCE1, PIF1, PIGA, PIGC, PIGH, PIGV, PIGW, PIGY, PIGZ, PIK3C2G, PILRA, PIMREG, PIP4K2A, PIP5K1A, PIR, PIWIL4, PKMYT1, PKNOX2, PLA2G4F, PLA2R1, PLAAT3, PLAG1, PLCB4, PLCD1, PLCH1, PLCH2, PLCL1, PLEK2, PLEKHG3, PLEKHH1, PLEKHJ1, PLEKHM1, PLK1, PLK4, PLXNB2, PMAIP1, PMEPA1, PNCK, PNMA5, PNMA8A, PNOC, PNP, PNPLA7, POC1A, POC5, POFUT3, POLA2, POLD1, POLE3, POLQ, POLR2F, POLR2H, POLR3D, POLR3G, POMP, POP4, POTEG, POTEH, POU4F3, PPARG, PPARGC1A, PPIA, PPIAL4G, PPIH, PPL, PPM1G, PPM1K, PPP1R13B, PPP1R14B, PPP1R1A, PPP1R2, PPP1R8, PPP2R5B, PPP3R1, PPP4C, PRAME, PRC1, PRCC, PRDM11, PRDM5, PRDM8, PRDX1, PRELID1, PRELID2, PREPL, PRIMA1, PRKAA2, PRKAR1A, PRKG2, PRKN, PRND, PRNP, PROK1, PRPF3, PRR11, PRR16, PRR19, PRR5-ARHGAP8, PRR7, PRRG4, PRSS16, PRSS27, PRUNE2, PRX, PSMA1, PSMA2, PSMA3, PSMA5, PSMA6, PSMA7, PSMB2, PSMB3, PSMB4, PSMB6, PSMC2, PSMC3IP, PSMC6, PSMD1, PSMD11, PSMD12, PSMD14, PSMD3, PSMD4, PSMD5, PSMD6, PSMD7, PSME3IP1, PSMG1, PSMG3, PSMG4, PSRC1, PSTK, PTBP1, PTGDS, PTK6, PTMA, PTPN13, PTPRN2, PTPRR, PTPRS, PTPRU, PTTG1, PUM3, PURA, PUS1, PWP1, PXN, PYGB, PYGM, PYGO1, PYY, QDPR, QSER1, R3HDM1, RAB11FIP4, RAB27B, RAB32, RAB33A, RAB39B, RAB3B, RAB3IL1, RAB4A, RAB5IF, RAB9B, RABEP2, RABIF, RACGAP1, RAD1, RAD23A, RAD51, RAD51AP1, RAD54L, RAI14, RALA, RALY, RANBP1, RANBP17, RANBP3L, RANGAP1, RAPGEF4, RASD1, RASSF4, RASSF6, RAVER2, RBBP8, RBM17, RBM24, RBM47, RBMS3, RBMXL2, RBP7, RCBTB2, RCC2, RCE1, RCL1, RDH11, RDM1, REEP4, RELT, RENBP, REPS2, RET, REXO2, RFC2, RFC4, RFC5, RFLNA, RFWD3, RFX6, RGN, RGPD6, RGS11, RGS19, RHBDF2, RHCG, RHEB, RHEBL1, RIC3, RIMS3, RIOK1, RIOX1, RIPOR1, RLBP1, RMC1, RNASE4, RNASEH2A, RNASEL, RNF112, RNF123, RNF148, RNF149, RNF150, RNF152, RNF170, RNF185, RNF208, RNF222, RNF34, RNF39, RNF41, RNFT2, ROMO1, ROR2, RORC, RPA3, RPA4, RPAP3, RPE65, RPF1, RPIA, RPL26L1, RPL36A, RPS6KC1, RRM1, RRM2, RRP9, RSKR, RTL5, RTL8A, RTN3, RTRAF, RUMY1, RUMY2, RUMY4, RUNDC1, RUVBL1, RWDD3, RYR1, S100A10, S100A11, SAC3D1, SACK1B, SACK1C, SACK1F, SAE1, SAGE1, SALL3, SAMD1, SARAF, SARS2, SATB1, SAXO1, SBK1, SCAMP3, SCAPER, SCARB2, SCD5, SCGB1C1, SCGB3A1, SCIN, SCLT1, SCML1, SCN2A, SCN2B, SCN7A, SCNM1, SCNN1G, SCRT2, SCX, SDC1, SDK2, SDS, SEC11A, SEC14L2, SEC14L5, SEMA3C, SEMA4G, SEMA6D, SEPHS1, SEPTIN4, SEPTIN6, SEPTIN8, SERPINA5, SERPINA7, SERPINB5, SERPINE2, SERPINF2, SERPINI1, SET, SETX, SEZ6L2, SF3A1, SF3B2, SF3B4, SFMBT2, SFRP1, SFTPD, SFXN4, SFXN5, SGK3, SGO1, SGO2, SGPP1, SGSH, SH2D3A, SH3BGRL3, SH3GL1, SH3GL2, SH3KBP1, SH3RF2, SHC2, SHCBP1, SHISA2, SHISA9, SHISAL1, SHOX2, SIAE, SIDT1, SIDT2, SIGLEC1, SIK3, SIVA1, SIX4, SKA1, SKA2, SKA3, SLBP, SLC12A2, SLC13A3, SLC14A1, SLC15A1, SLC15A2, SLC16A14, SLC16A2, SLC16A5, SLC18A1, SLC18A2, SLC1A2, SLC1A5, SLC1A6, SLC20A1, SLC22A1, SLC22A11, SLC22A14, SLC22A17, SLC22A3, SLC22A4, SLC22A5, SLC23A1, SLC25A19, SLC25A2, SLC25A33, SLC25A39, SLC25A42, SLC2A4, SLC2A5, SLC2A6, SLC2A9, SLC30A4, SLC33A1, SLC35B4, SLC35F1, SLC37A3, SLC38A6, SLC39A13, SLC43A1, SLC44A1, SLC44A4, SLC45A3, SLC45A4, SLC47A1, SLC4A11, SLC5A8, SLC7A1, SLC7A14, SLC7A4, SLC7A5, SLC7A6, SLC7A7, SLC7A8, SLC9A9, SLCO1B1, SLCO1C1, SLF1, SLIT1, SLITRK4, SMAD4, SMARCA2, SMARCB1, SMARCE1, SMC4, SMIM29, SMN2, SMOC1, SNAI2, SNAP23, SNAP47, SNAPIN, SND1, SNRPA1, SNRPB, SNRPB2, SNRPC, SNRPD1, SNRPD2, SNRPD3, SNRPE, SNRPF, SNRPG, SNW1, SNX33, SNX8, SOAT1, SOHLH1, SOHLH2, SORCS1, SORCS2, SORD, SOX15, SOX30, SOX4, SP5, SPAG16, SPAG17, SPAG4, SPAG5, SPART, SPATA13, SPATA18, SPATA6, SPATA9, SPC24, SPC25, SPCS3, SPG11, SPG21, SPIRE2, SPOCD1, SPOCK1, SPON1, SPOP, SPP1, SPPL3, SPRY2, SPSB4, SPTBN4, SRARP, SRBD1, SRCAP, SRCIN1, SRD5A2, SRM, SRPX, SSB, SSBP1, SSBP4, SSPN, SSX1, ST6GAL1, ST6GALNAC2, STAM2, STAMBP, STAMBPL1, STARD5, STARD8, STAT6, STEAP2, STIL, STIMATE, STIP1, STK33, STMN1, STOX2, STRBP, STUM, STX10, STX12, STX3, STXBP6, SULT2B1, SUMO3, SUPV3L1, SUSD2, SUSD4, SUV39H1, SV2B, SVBP, SYCE2, SYNM, SYT10, SYT13, SYT15, SYT7, SYTL1, TACC2, TACC3, TAF11, TAF12, TAF4, TAF5, TAF9, TAFA4, TALDO1, TAOK3, TARDBP, TARP, TBC1D10B, TBC1D13, TBC1D15, TBC1D24, TBC1D4, TBC1D9, TBCA, TBCE, TBR1, TBX3, TCAF1, TCEAL2, TCF15, TCF19, TCF3, TCTN2, TCTN3, TDG, TDP1, TDP2, TDRD5, TDRD9, TECPR1, TECPR2, TEDC1, TEDC2, TENT4B, TENT5A, TENT5B, TEP1, TEX15, TEX19, TFAP2E, TFAP4, TFG, TGFB3, TGFBR3, TGM3, TGOLN2, THBS3, THOC3, THOC7, THRAP3, THSD4, THSD7B, THY1, TIGD1, TIGD3, TIMCC, TIMELESS, TIMM10, TIMM29, TIMM50, TIMM8A, TIMM8B, TIMP4, TIPRL, TIRAP, TK1, TLR5, TLX1, TLX2, TM4SF20, TM9SF1, TMED6, TMEM100, TMEM106C, TMEM107, TMEM121B, TMEM126B, TMEM131, TMEM132A, TMEM132C, TMEM132D, TMEM145, TMEM163, TMEM183A, TMEM201, TMEM207, TMEM220, TMEM232, TMEM31, TMEM35A, TMEM54, TMEM59, TMEM70, TMEM81, TMEM97, TMPO, TMPRSS11A, TMPRSS11F, TMPRSS2, TMSB10, TMT1A, TMTC1, TMTC3, TMX4, TNFAIP6, TNFRSF10D, TNFRSF18, TNPO2, TNRC6C, TNS4, TOM1L1, TOMM22, TOMM40, TOMM5, TOP2A, TOP3B, TOP6BL, TOR1AIP1, TOR3A, TP53INP2, TP53RK, TP63, TPI1, TPRKB, TPRN, TPX2, TRAF2, TRAF4, TRAIP, TRAK1, TRAPPC2L, TREM2, TREX2, TRIAP1, TRIB2, TRIB3, TRIM29, TRIM46, TRIM56, TRIM59, TRIM69, TRIM7, TRIP13, TRMT112, TRMU, TRNAU1AP, TRO, TROAP, TRPC4AP, TRPM2, TRPM8, TSC22D3, TSEN15, TSEN54, TSHZ2, TSPAN13, TSPAN17, TSPAN7, TSPAN9, TSPO, TSPYL1, TSPYL5, TSR2, TSSK1B, TTC1, TTC13, TTC17, TTC22, TTC28, TTC38, TTK, TTL, TTYH3, TUB, TUBA1B, TUBA3C, TUBA3D, TUBA3E, TUBA4A, TUBB, TUBB3, TUBG1, TUBGCP5, TWF2, TXN, TXNDC15, TXNDC16, TXNDC17, TXNIP, TXNL4A, TXNRD1, TYMS, TYROBP, TYRP1, U2AF2, UAP1L1, UBAC2, UBC, UBE2A, UBE2C, UBE2D2, UBE2F, UBE2I, UBE2K, UBE2Q1, UBE2S, UBE2T, UBE2V2, UBL3, UBXN10, UBXN2A, UGT2B10, UGT2B11, UGT2B15, UHRF1, UIMC1, UNC5D, UNC80, UNG, UQCC6, UQCR11, UQCRH, UQCRQ, URB1, USF1, USP27X, USP39, USP4, USP44, UTP4, UTP6, VAC14, VANGL2, VAV2, VDAC1, VDR, VEGFA, VEGFD, VGLL3, VILL, VIT, VMA21, VPS11, VPS33B, VPS35L, VPS36, VPS39, VPS72, VRK1, VSIG2, VWA2, VWA5A, WASF3, WDHD1, WDR35, WDR37, WDR4, WDR48, WDR5, WDR53, WDR62, WDR76, WFDC2, WFS1, WIF1, WNK4, WNT16, WNT3A, WNT5B, WNT8B, WRAP53, XKR4, XKR5, XRCC2, XTBD1, XYLT1, YBX1, YJEFN3, YKT6, YPEL2, YTHDF3, YWHAH, YY1, ZAR1L, ZBBX, ZBTB16, ZBTB3, ZBTB32, ZBTB34, ZBTB38, ZBTB4, ZC4H2, ZCCHC17, ZCWPW2, ZDBF2, ZDHHC1, ZDHHC15, ZDHHC18, ZDHHC2, ZER1, ZFPL1, ZFX, ZFYVE1, ZG16, ZG16B, ZHX2, ZKSCAN2, ZMAT3, ZMYND19, ZNF114, ZNF132, ZNF138, ZNF185, ZNF207, ZNF221, ZNF232, ZNF26, ZNF280A, ZNF287, ZNF331, ZNF33B, ZNF350, ZNF354A, ZNF354C, ZNF367, ZNF415, ZNF433, ZNF45, ZNF454, ZNF462, ZNF483, ZNF488, ZNF510, ZNF513, ZNF516, ZNF530, ZNF532, ZNF536, ZNF561, ZNF589, ZNF613, ZNF614, ZNF615, ZNF655, ZNF660, ZNF662, ZNF678, ZNF682, ZNF695, ZNF761, ZNF799, ZNF813, ZNF823, ZNF843, ZNF853, ZNF875, ZNF93, ZNHIT6, ZNRF1, ZPLD1, ZSCAN16, ZSWIM4, ZSWIM5, ZWILCH, ZWINT

Column: NIHMS1656217-supplement-1656217_Supp_Tab1.xlsx-READ-Rectum_Adenocarcinoma_READ_TCGA_tumor_samples
Caption: overexpress genes important for cellular proliferation, mitotic spindle formation, and DNA repair (Fig. 1e, **Supplementary Table 1**)
Genes (6): ASTN2, CD5, FAS, RBM23, SH2D1B, TRIM22

Column: NIHMS1656217-supplement-1656217_Supp_Tab1.xlsx-TGCT-Testicular_germ_cell_tumors_TGCT_TCGA_tumor_samples
Caption: overexpress genes important for cellular proliferation, mitotic spindle formation, and DNA repair (Fig. 1e, **Supplementary Table 1**)
Genes (1106): AADACL2, AAK1, AARS2, ABCA6, ABCF1, ABCG1, ACACA, ACBD4, ACER1, ACSS2, ACTR3, ACYP2, ADAM28, ADAMTS20, ADAT3, ADCY7, ADPRH, AGAP3, AHR, AIF1, AIF1L, AIG1, AIRIM, AKAP1, AKAP8, AKTIP, ALCAM, ALDH18A1, ALDH1A1, ALDH1A3, ALDH5A1, ALDH7A1, ALKBH1, ALOX15, ALS2CL, AMBRA1, AMPD1, AMPD3, AMY2A, AMY2B, ANAPC1, ANAPC16, ANGPTL7, ANKRD13D, ANKRD40, ANLN, ANO4, ANO9, AP1M2, AP1S2, AP1S3, APEX1, AQP11, ARFGEF1, ARHGAP15, ARHGAP25, ARHGAP8, ARHGDIB, ARHGEF1, ARHGEF16, ARIH2, ARL11, ARL6IP5, ARMC1, ARMC6, ARMH1, ARPC5, ARRDC1, ARV1, ASB10, ASPRV1, ASRGL1, ATAD3A, ATAD5, ATG16L2, ATP12A, ATP5F1E, ATP6V1B2, ATP8A2, ATPSCKMT, AXIN1, AXIN2, AZI2, B3GALT4, BAIAP2L1, BARD1, BCL2, BCL9, BDH1, BICD1, BID, BLVRA, BNIP3L, BOP1, BPGM, BRD3, BRD4, BRD8, BRMS1L, BRPF3, BRWD3, BTG1, BTN2A2, BUB1, C10orf95, C11orf21, C17orf107, C18orf32, C1orf162, C1orf54, C2CD2L, C3orf62, C6orf15, CA6, CABP4, CACNA2D4, CACNG7, CAD, CALML4, CAMK1G, CAPN5, CARD10, CARD14, CARD16, CARD18, CARD8, CARD9, CARM1, CARNS1, CASKIN1, CASKIN2, CAST, CATSPERT, CBLN3, CBX1, CCDC102B, CCDC107, CCDC159, CCDC3, CCDC32, CCDC88B, CCDC9B, CCL1, CCL16, CCL20, CCNB1, CCNF, CCT3, CD1B, CD1C, CD1E, CD28, CD37, CD4, CD40, CD44, CD46, CD48, CD58, CD72, CD74, CDC42BPB, CDC42BPG, CDC42EP4, CDC42SE1, CDC45, CDC50A, CDC6, CDCA8, CDR2L, CDT1, CEACAM16, CEACAM3, CEACAM4, CENPO, CEP78, CEP97, CEPT1, CERKL, CFAP263, CFAP95, CGN, CHAF1A, CHAF1B, CHERP, CHMP2A, CHMP7, CHRNG, CIB3, CIDEA, CIMIP5, CIRSR, CISH, CIT, CKLF, CKS1B, CLCA4, CLDN17, CLDN7, CLDND1, CLEC2B, CLIC2, CLIP4, CLK1, CLK4, CLPX, CLSPN, CLTC, CMPK1, CMTM7, CNMD, CNOT3, CNTF, COL19A1, COMMD6, COPS3, COX6A2, CPSF6, CRCT1, CREG1, CRKL, CRNN, CS, CSF2, CSRP3, CSTA, CSTB, CSTF1, CSTF2, CTBS, CTDP1, CTSC, CYB5R1, CYLD, CYP4A22, CYTIP, DAG1, DAPK2, DAPK3, DAPL1, DBNDD2, DCTN5, DDX1, DDX19A, DDX23, DDX31, DDX49, DDX54, DECR1, DEF6, DEFA4, DEFB103B, DEFB4A, DENR, DGKA, DHRS7C, DHRS9, DHX30, DHX37, DHX38, DHX8, DHX9, DIAPH3, DIDO1, DLG5, DLGAP3, DLGAP5, DNA2, DNAJA3, DNAJC11, DNASE2, DNASE2B, DND1, DOCK6, DPH2, DPYD, DRAM2, DRD1, DSP, DTL, DUOXA2, DUS3L, DUSP2, DUSP6, E2F7, EBNA1BP2, ECD, ECT2, EDAR, EDC3, EFTUD2, EHMT1, EIF1AX, EIF3B, EIF4EBP2, EIF4G1, ELAC2, ELOA, EMP3, EP300, EPCAM, EPGN, EPHA8, EPHX3, EREG, ERI3, ERMN, ESPL1, ESRP1, ETF1, EVI2A, EVL, EXO1, EXOSC10, F2RL1, FAM110A, FAM124A, FAM25A, FAM25G, FAM78A, FAM89B, FANCB, FANCD2, FARSA, FASN, FBRS, FBXL18, FBXL19, FBXO36, FBXO4, FCHO2, FCHSD1, FEN1, FGFR2, FGFR4, FIG4, FKBP15, FLG2, FLNB, FLT3LG, FMO2, FNDC4, FOXD4L1, FOXD4L6, FOXM1, FTSJ3, FUT1, FUT3, FXN, GABARAP, GARIN2, GART, GATA3, GATC, GBP6, GCN1, GCSH, GEMIN4, GEMIN5, GET3, GFRA4, GGA3, GGT5, GIMAP7, GIMAP8, GINS1, GINS3, GJB2, GJB6, GLRX, GLRX2, GLTP, GLUD2, GM2A, GMEB1, GMFG, GMNN, GNA15, GNAL, GNG8, GNGT2, GNPTG, GNRH1, GON4L, GPA33, GPATCH4, GPR15LG, GPR176, GPR27, GPR45, GPR85, GPRC5D, GPSM3, GPT, GRB7, GSTK1, GTF3C1, GTF3C2, GTSE1, GZMM, HAAO, HAGHL, HASPIN, HAT1, HCFC1, HCLS1, HCN2, HCST, HEATR1, HIRA, HLA-A, HLA-DMA, HLA-DPB1, HMGB3, HMHB1, HMMR, HOMER1, HOXC4, HPDL, HROB, HSPA14, HSPA9, HTR2C, HUWE1, HVCN1, ICMT, ID2, IFFO2, IFI27L2, IFNGR1, IFNGR2, IGFBPL1, IGFL1, IGFL3, IGSF1, IKBKB, IKBKE, IL17A, IL17F, IL18, IL1R2, IL22, IL22RA2, IL27RA, IL33, IL7, ILF2, ILF3, IMP4, INCENP, INO80, INPP5F, INTS1, IPO4, IPO9, IQCC, IQGAP3, IQSEC2, IRAG2, IRAK3, IRAK4, IRF5, IRF6, ISG20L2, ITM2C, ITSN1, IVNS1ABP, JAK3, JMJD7-PLA2G4B, JPH3, KCNH5, KCNH6, KCNJ2, KCNK12, KCNK7, KCNN4, KCTD15, KDF1, KDM1A, KDM4A, KDM5C, KDM6A, KHSRP, KIF11, KIF18A, KIF18B, KIF20A, KIF20B, KIF21A, KIF23, KIF2C, KIF3C, KIF4A, KIFC1, KIR3DL3, KLF17, KLF4, KLF8, KLHL25, KLK12, KMO, KPLCE, KPNA2, KPNB1, KPRP, KRT10, KRT16, KRT34, KRT37, KRT38, KRT6A, KRT6B, KRT6C, KRT7, KRT77, KRT79, KRTAP17-1, KRTAP3-2, KRTAP3-3, KRTAP5-4, KRTDAP, KTI12, LARP1, LARS1, LARS2, LAS1L, LCE1B, LCE1C, LCE1E, LCE3D, LCE3E, LCE5A, LCP2, LEPR, LEPROTL1, LGALS8, LIG1, LIG3, LIMD2, LIPI, LIPK, LLGL1, LMOD3, LPAR3, LPAR6, LPCAT2, LPL, LPXN, LRATD1, LRIG2, LRMDA, LRRC39, LRRC47, LRRC59, LRRC8C, LRRFIP2, LSG1, LSP1, LST1, LUZP1, LY96, LYSMD2, MAK16, MAL, MAN2C1, MANEAL, MAP1S, MAP2K7, MAP3K9, MAPKAPK3, MAPKAPK5, MARVELD2, MAST2, MASTL, MAX, MAZ, MBD2, MBNL1, MCM10, MCM2, MCM4, MCM5, MCM6, MCM7, MDC1, MDN1, MED19, MED25, MELK, MFNG, MFSD6, MGRN1, MITD1, MLLT3, MMACHC, MPND, MPV17, MREG, MRPL15, MRPS23, MSH6, MSRA, MSTO1, MTHFD2L, MTOR, MUCL1, MYBBP1A, MYBPH, MYCN, MYH10, MYH6, MYH7, MYL2, MYO18A, N4BP2L1, N4BP3, NAA15, NAA35, NAAA, NACC1, NAF1, NCAPG2, NCAPH, NDRG2, NFATC1, NFKBIE, NFXL1, NHLRC2, NICN1, NKX1-2, NLRP1, NLRP2, NOC2L, NOC3L, NOC4L, NOD2, NOLC1, NONO, NPEPPS, NPHP4, NPL, NPLOC4, NR3C1, NRAP, NRBP1, NRF1, NSD1, NSUN4, NUCLEOLIN, NUDT19, NUDT2, NUDT4, NUP155, NUP37, NUPR1, NUSAP1, NVL, OPN3, OR3A2, OR5B12, ORAI1, OVOL2, P2RY14, PAG1, PANK1, PARN, PARP1, PARP8, PATJ, PCDH1, PCDHA13, PCDHGA11, PCDHGA12, PCDHGA6, PCDHGB3, PCDHGB4, PCGF2, PCSK5, PDCD11, PDIA5, PES1, PEX5, PFAS, PFDN5, PFKL, PGAM5, PGLYRP3, PGPEP1L, PHF1, PHRF1, PI3, PIAS4, PIGG, PIK3IP1, PKIB, PLA2G4C, PLA2G4D, PLA2G7, PLCB2, PLD1, PLEKHO1, PLIN5, PLK1, PLK4, PLPPR3, PMCH, PNLIPRP3, PNPLA1, PNPLA7, PNRC1, POLA1, POLD4, POLDIP3, POLR1A, POLR1G, POLR3A, POLR3B, POLR3E, POLR3GL, PPA2, PPBP, PPCS, PPM1D, PPM1G, PPM1H, PPM1M, PPP1R9B, PPP2R5C, PPP4C, PPP5C, PPRC1, PRC1, PRCC, PRDM14, PRIM1, PRIM2, PRKAB2, PRKCH, PRKCSH, PRMT2IP, PRMT5, PRODH, PROM1, PROP1, PRPF4, PRPF8, PRR14, PRSS16, PSMD3, PSME3, PTAR1, PTBP1, PTGER4, PTK6, PTPN18, PTPN23, PTPRU, PVR, PWP1, PWP2, QPRT, QRICH1, QTGAL, RAB15, RAB24, RAB3B, RAC2, RAD54L, RALB, RALGDS, RAP1GAP, RAPSN, RARS1, RASSF1, RASSF4, RASSF5, RBM28, RBM8A, RBPMS2, REEP6, RFX1, RFX5, RGL4, RGPD3, RGPD6, RGS1, RGS18, RHCG, RHOG, RHPN1, RHPN2, RIF1, RILPL2, RIMBP3C, RIPK2, RIPK4, RIPOR2, RIT1, RNASE7, RNASEL, RNF121, RNF126, RNF13, RNF144B, RNF149, RNF207, RNF26, RNPS1, RORA, RPL39L, RPL3L, RPTN, RRAGD, RRAS, RRP12, RRP1B, RUNX2, RUVBL1, RWDD3, RYBP, S100A2, S100A4, S100A5, S100A6, S100A7A, S1PR5, SAA4, SACK1D, SACK1F, SAFB, SAMD10, SAMD3, SAP130, SARDH, SART3, SBSN, SCARF1, SCRIB, SDR9C7, SEC14L3, SELENOI, SEMA4C, SEMA6A, SEMG2, SENP3, SERGEF, SERPINA12, SEZ6L2, SF3A3, SF3B2, SF3B3, SGPP1, SGPP2, SH3BGRL, SH3BGRL3, SH3BP4, SH3YL1, SHCBP1, SHROOM2, SIN3A, SIPA1, SIRPA, SKAP1, SKP2, SLC16A9, SLC18A1, SLC25A13, SLC25A44, SLC2A9, SLC30A2, SLC31A2, SLC35D3, SLC38A6, SLC38A7, SLC3A2, SLC4A10, SLC5A6, SLC60A2, SLC9A9, SLFN14, SLITRK4, SLURP1, SMAGP, SMAP2, SMARCA4, SMARCD1, SMC1A, SMC2, SMG5, SMOX, SNAI1, SNAPC4, SNRNP200, SOCS7, SOD2, SPAG5, SPATA6, SPCS2, SPG21, SPINT1, SPNS1, SPRR1A, SPRR1B, SPRR2A, SPRR2D, SPRR2E, SPRR2G, SPRR4, SPSB4, SRRD, SSRP1, SSTR4, ST3GAL5, STAT4, STAU1, STIL, STK38, SULT2B1, SYN3, SYT17, SYTL1, TAF13, TAF5L, TAFA1, TANK, TARS1, TBP, TCAF2, TCOF1, TDRD3, TENT2, TERF2IP, TESK2, TESMIN, TET1, TEX10, TFB2M, TFCP2, TFIP11, TGFA, TGS1, THOC2, THOC5, THRAP3, TICAM1, TICAM2, TIGD4, TIPARP, TIPE2, TLE5, TM2D3, TM6SF1, TMBIM4, TMC8, TMEM138, TMEM184B, TMEM71, TMEM79, TMEM86A, TMEM91, TMIGD2, TMOD4, TMPPE, TMPRSS11B, TMX3, TNFRSF14, TNFRSF4, TNFSF12, TNIP1, TNNI2, TOPBP1, TP63, TPK1, TPRG1, TPX2, TRAF1, TRAF4, TREX1, TRIM28, TRIM46, TRIM59, TRIM61, TRIM62, TRIM7, TRIM71, TROAP, TSC22D3, TSPAN31, TSPAN32, TSPAN7, TSPO, TSR1, TTLL12, TTLL4, TUBA1B, TUBA1C, TUBA4A, TUBB, TXLNG, UBAP2, UBE2D1, UBE2O, UBIAD1, UBTD1, UGT1A7, ULK4, UNC13D, UPF1, URB2, USP14, USP32, USP39, USP4, USP51, UTP15, UTP20, UTP4, UTS2, VARS1, VAV2, VAV3, VIM, VIP, VMA22, WASHC3, WASL, WDHD1, WDR24, WDR46, WDR5, WEE1, WFDC12, WFDC3, WFDC5, WIPF1, WNK3, WNT10A, WNT3, XPA, XPNPEP3, XRCC3, XRCC5, YEATS4, YES1, YY1AP1, ZBTB37, ZBTB7A, ZBTB7B, ZDHHC16, ZFYVE16, ZFYVE9, ZG16B, ZIK1, ZKSCAN3, ZMYM3, ZNF100, ZNF124, ZNF174, ZNF205, ZNF208, ZNF229, ZNF239, ZNF256, ZNF257, ZNF276, ZNF28, ZNF281, ZNF320, ZNF329, ZNF385A, ZNF391, ZNF408, ZNF416, ZNF430, ZNF454, ZNF486, ZNF524, ZNF530, ZNF551, ZNF574, ZNF595, ZNF598, ZNF607, ZNF625, ZNF626, ZNF628, ZNF649, ZNF669, ZNF676, ZNF687, ZNF695, ZNF714, ZNF718, ZNF732, ZNF749, ZNF773, ZNF791, ZNF814, ZNF829, ZNF93, ZNF98, ZNF99, ZNRF3, ZSCAN1, ZSCAN5B, ZWINT
